Paper: PMC10886777
Source: Rummagene, which extracts columns of genes from supplementary tables. Genes are given as human symbols even where the study used another organism, and not in the table's order.

Column: cancers-16-00834.nxml-Table_1-Protein_Kinase
Genes (9): CLK1, CLK2, CLK3, CLK4, DYRK1A, DYRK1B, DYRK2, DYRK3, DYRK4
